Paper: PMC8684683
Gene lists read by software from the paper's tables and supplementary files (Rummagene). Names were converted to human gene symbols, whatever the organism studied; row order is not kept.

Column: 12935_2021_Article_2364.nxml--Gene_markers
Caption: correlations remained nearly unchanged after tumour purity. Among these gene marks, STAT5B, STAT3 and BDCA-**4**  The correlation of analysis between EIF3A and relate genes and markers of monocyte, TAM and macrophages in GEPIA datasetNormalp-valueCD86CD115 (CSF1R)CCL2CD68IL10INOS (NOS2)IRF5COX2 (PTGS2)CD163VSIG4MS4A4A
Genes (8): MS4A4A, IRF5, CD86, CD163, VSIG4, CD68, IL10, CCL2

Column: 12935_2021_2364_MOESM1_ESM.docx-2-Gene_markers
Caption: two groups. The results suggested that the related signalling pathways in KEGG (Additional file **1**)  Additional file 1: Table S1. Gene sets enrichment analysis of high EIF3A mRNA expression level in the ccRCC based on KEGG database. Table S2. Gene sets enrichment analysis of high EIF3A mRNA expression level in the ccRCC based on GO database. Table S3. The correlation of analysis between EIF3A and relate genes markers of immune cells in TIMER datase. Figure S1. The expression level of EIF3A in colon para-cancerous tissues and pancreatic para-cancerous tissues; Immunohistochemical (IHC) analysis of EIF3A expression in colon para-cancerous tissues (a) and pancreatic para-cancerous tissues(b). Figure S2. Eif3A was expressed in Myeloid-derived suppressor cells and Regulatory T cells by immunofluorescence assay; a Myeloid-derived suppressor cells (MDSC) cells (white arrow) were double immunostained with anti-CD11b antibody (red) and anti-EIF3A antibody (green). The cell nuclei were counterstained with DAPI (blue). The co-localization between the two endogenous proteins CD11b and EIF3A is shown in the merge panel. Scale bar, 20 mm; b Regulatory T cells (white arrow) were double immunostained with anti-Foxp3 antibody (red) and anti-EIF3A antibody (green). The cell nuclei were counterstained with DAPI (blue). The co-localization between the two endogenous proteins Foxp3 and EIF3A is shown in the merge panel. Scale bar, 20 mm
Genes (43): IRF5, KIR3DL2, CTLA4, LAG3, IL13, CD68, STAT5B, CD3E, GZMB, STAT4, IL21, HLA-DPB1, HLA-DQB1, MS4A4A, CD8B, KIR2DL3, BCL6, STAT6, CD8A, CCL2, FOXP3, CCR7, IL10, IL17A, CD2, STAT5A, KIR3DL3, GATA3, HLA-DRA, CD79A, VSIG4, KIR2DS4, CD3D, HLA-DPA1, STAT1, CCR8, KIR3DL1, KIR2DL1, CD86, STAT3, KIR2DL4, CD19, CD163
